Paper: PMC7299312 (part 1 of 4)
Source: Rummagene, which extracts columns of genes from supplementary tables. Genes are given as human symbols even where the study used another organism, and not in the table's order.

Column: pgen.1008601.s010.xlsx-Endo_IV_E2_Gain-Unnamed_4
Caption: Fig 2A and 2B, S6 and **S7**  Differentially methylated CpG sites in response to E2, P4, E2+P4 (vs. vehicle) in endometriosis stage IV eSF, based on loss and gain of methylation.(XLSX)  Click here for additional data file
Genes (130): ACKR3 ACVR2A ADGRG7 ADGRL3 AGTPBP1 AK9 AKR1C4 ANKRD34B ANXA3 ARPP21 ATP13A3 BBS10 BLTP1 C15orf61 CACNA2D1 CAMK4 CAPS2 CCDC70 CENPW CFAP47 CHD9 CHIC2 CNTNAP2 CSMD1 CT45A1 CUL4B DHRS9 DIXDC1 DKK1 DMRT3 DMXL1 EEA1 EEF1AKMT1 EFR3A EPB41L5 EPHX2 ESX1 FCRL3 FGF12 FLOT1 GBE1 GFRAL GIPC2 GLCCI1 GPR65 GTF2F2 GULP1 HDDC2 HFM1 HMCN1 HP1BP3 HS3ST3A1 HTN3 IFT172 IMPG1 ITPR2 JMJD1C KCNT2 KCNV1 KIF4B KLC3 KLHL8 KRT2 KRT6C KRT71 KRTAP19-1 LRPAP1 LRRC4C MAGED1 MEIOC MMP26 MPP7 MTMR6 MUCL3 NAP1L2 NMUR2 OR10AG1 OR13A1 OR2L13 OR4A15 OR4A16 OR51A2 OR5D18 OR5H6 OR6C74 OR6C76 OR8H2 PABPC4L PARP8 PCLO PLA2G4A PRR16 PRR23B RAB39B RAPGEF2 REG1A RGS18 SCHIP1 SERPINI2 SESN3 SHOC2 SLC2A13 SLCO1A2 SLF2 SNX9 SPATA45 SPEF2 SPG7 STPG3 TAS2R42 TFAP2D TLCD5 TMEM233 TMLHE TNPO1 TRIM31 TRIM40 TTF2 USP53 ZBTB18 ZCCHC7 ZMAT1 ZNF235 ZNF556 ZNF627 ZNF654 ZNF676 ZNF714 ZNF804B ZSWIM5

Column: pgen.1008601.s010.xlsx-Endo_IV_E2_Loss-Unnamed_4
Genes (35): ADGRB1 AQR ATG2B C8orf76 CCDC85C DEGS2 EPHA7 GPR137B GRAMD4 HLA-E IGF1R KIF14 KLHL29 LMX1A MMP14 NALF1 NFIX NKIRAS1 OR2H1 PSKH2 PSMD14 SEMA5A SKAP2 SLC25A37 SLC5A7 SMCO1 SUSD2 TMEM267 TRIM31 TSHZ3 TUBGCP3 VPS4A VWA8 ZC3H3 ZFPM2

Column: pgen.1008601.s010.xlsx-Endo_IV_P4_Gain-Unnamed_4
Genes (78): ALX1 ARSL ASAP1 BPIFB4 BRAF C2CD5 CACNA2D1 CC2D2B CCDC141 CCDC152 CD69 CD84 CDH10 CDKL4 CER1 CHL1 CLASP2 COL15A1 CORIN CPNE3 CST7 DLGAP2 EFR3A EPHX2 GALNTL6 GFRAL GK2 GPX6 GTF2E2 HFM1 HTN1 IGFBP7 IQUB IREB2 JMJD1C KANSL1L KIAA1217 KIF4B L3MBTL4 LIN7C MAGED1 MMP13 MYH4 NLRP9 NRXN3 OPCML OR10T2 OR2G3 OR4C46 OR4K17 OR5D18 PCDH20 PCDHB2 PCDHB7 PDK4 PRR23C PUM2 RB1 RFC1 RFX6 RHAG SEMA3A SENP5 SLC25A31 SLITRK4 SNX9 SRSF8 STK39 TENT5C TM9SF4 TMEFF2 TMEM132D TMEM184C TOPBP1 TRHDE WDR72 YTHDF3 ZNF735

Column: pgen.1008601.s010.xlsx-Endo_IV_E2_P4_Gain-Unnamed_4
Genes (59): ARAP2 ARPP21 C17orf67 C1QL3 CACNA2D1 CARMIL1 CCDC74A CDH8 CER1 CFAP97 COL14A1 CREB5 CYLC2 DAB1 DCAF12L2 DSCAM EFR3A ELK3 EML6 ESX1 FAM81B FBN2 GAD1 GALNTL6 GAPT GIMAP7 GLCCI1 HFM1 HLA-DOA HTN3 IL1RAPL2 IMPACT KRT1 KRT24 KRT71 KRTAP25-1 MEIOC MIGA1 MOXD1 NLRP9 ODAM OOSP2 OR10H4 OR12D3 OR2M3 OR51A7 PPFIA2 RAB40AL RECK RIMBP2 RP2 SBSPON SLC2A13 SLC44A4 SYCP3 TAS2R10 YWHAQ ZIC2 ZNF275

Column: pgen.1008601.s010.xlsx-Endo_IV_E2_P4_Loss-Unnamed_4
Genes (79): ACER3 ADAMTS10 ADAMTSL5 AOX1 ARL15 ARX ATG2B ATP8B4 ATP9B AXIN2 CCDC85C CCSER2 CNTNAP5 COL6A6 CST9L DCBLD1 DENND2A DLC1 DOCK4 FAM20C FHIP1A FKBP5 FMNL2 FOXK1 FYCO1 GAL3ST2 GFRAL GMEB2 GULP1 HLA-DQB2 HLA-E HPS3 IGF1R IL31RA ITGBL1 JOSD1 KLHL15 KLHL29 LRMDA LYSMD4 MATCAP2 MINDY3 MYO1E NALF1 NFIX NKX2-3 NMBR NOTO NRK NXN OR5P3 PCGF3 PDE4DIP PHGDH POU2F2 PSMD14 RAI1 RBMXL2 RGL1 RXFP1 SCHIP1 SIK3 SMCO1 SNX29 SPSB1 ST7 TBC1D1 TEAD1 TEDC1 TFE3 TMCC3 TNFRSF1B TOP2B TRPM2 UST VPS35L VWA8 WWTR1 ZNF598

Column: pgen.1008601.s017.xlsx-Normal_DM_DE_association-Unnamed_1
Caption: S11–S13 Tables; **S14 Table**  Differentially methylated (DM) loci associated with differentially expressed (DE) assessed by Spearman rho, with either positive association (pos) or negative association (neg).Common/unique genes are shown in columns and in Venn diagrams, in normal (NUP), stage I (Endo I), and stage IV (Endo IV).(XLSX)  Click here for additional data file
Genes (67): ABCA12 ACSM3 ADAMTS12 BRAF CALML4 CIAPIN1 CIART CMTR2 CNKSR2 COL25A1 COL4A6 DMD ENTPD4 ETV1 FAM13A FCGR2A GABRB3 GPC5 GPSM2 GRIP2 HDAC4 HDX ICE2 IGSF11 KCNAB1 LRP1B MS4A12 MS4A4A MS4A6A NOS2 NRP1 NTRK3 OCA2 OCLN PCDH15 PCDHB5 PCDHGA2 PCDHGB3 POLR1H PPP1R10 PPP4R4 PTGS2 PTPRC RBM26 RCBTB2 RIOX2 RPS6KA2 SCAND3 SGCD SHISA6 SHROOM3 SNRPN SNX6 SOBP SVOPL TANC1 TEX14 TMEM71 TMTC3 TPD52L1 TRIM40 TRIM63 TRPC3 TRPM4 USP38 XPR1 ZBTB20

Column: pgen.1008601.s017.xlsx-Normal_DM_DE_association-Unnamed_2
Genes (68): AGMO ASB1 ATP11A C8orf34 CEP128 CHMP7 COL4A5 DLK1 ELF1 ESPNL FAM24A GASK1B GKN1 GRIK2 HSD17B7 HTR2C HTT IL36B IZUMO2 KIAA1217 KIZ KLHL14 LETMD1 LIMA1 LONP2 LZIC MACF1 MACROD2 MAN1A2 MMP28 MROH8 NAA15 OR2L13 PABIR3 PAGE5 PARP15 PCDHGA1 PRKAA1 PRKDC PRPF39 PUM3 RAP1GAP2 RAP1GDS1 RGS6 ROCK1 RTKN2 RTN4 RYR2 SDHB SFI1 SHC2 SLC9A2 SORBS2 SPAG16 STXBP5L SULF1 SYT14 TMEM230 TMTC1 TTF2 TTLL7 UBE2B VAV3 VEPH1 VWA3B ZBTB11 ZNF350 ZW10

Column: pgen.1008601.s017.xlsx-Normal_DM_DE_association-Unnamed_3
Genes (67): ADAM28 ARPP21 ASB8 ASPA BCAS3 BCAT1 CADM1 CADM2 CDC42BPB CDH26 CLOCK CREBBP CYP27C1 DLGAP2 DNAH8 FAM13B FAM184A FANCI FNBP1L GABRA6 GAPVD1 GK5 GLS2 GNB5 GOLGA4 IBTK IFT54 INTU LUZP2 LYST MAPK10 MBNL1 MED12L MMP16 MOG MYO5C NOX3 NXF3 PDE11A PI15 PTPRR RBFOX1 RPA3 SCAF8 SCML2 SEC31A SLC17A4 SLC30A9 SLC35A3 SLC35D1 SLC39A6 SNX2 SRPK2 SYNE1 TPH2 TSBP1 TTC39B UBE2D3 USP25 USP33 USP45 USP47 WDPCP WDR72 WWC3 ZEB1 ZNF451

Column: pgen.1008601.s017.xlsx-Normal_DM_DE_association-Unnamed_4
Genes (68): AGBL2 AHRR ASB2 CD96 COL5A2 DCLK1 DEAF1 DNM3 DSE EIF5A2 EPHA6 EPS15 ERCC8 FBXO38 FCRL3 FERMT1 FRMD5 GFOD1 GRIA4 GTPBP4 GUCY2C HAUS6 HERC4 IL33R ITPR2 JAK1 KALRN KNL1 KTN1 LZTFL1 MAP3K5 MAP7 MICU2 MLKL NR2C2 NRG1 PCCA PGRMC2 PLCE1 PPP2R2B PRPF40A PSMD6 RAD54B RASSF8 RBMS1 RTRAF SERPINB7 SLC22A23 SMOC2 SNCAIP SNTG2 SPOCK3 STK3 STK39 STT3B SYNCRIP TANGO6 TDRD5 THAP2 TMEM45A UBE3C UBR5 VIRMA VPS4B XIRP2 ZGRF1 ZNF236 ZNF385B

Column: pgen.1008601.s017.xlsx-Normal_DM_DE_association-Unnamed_5
Genes (67): AGTPBP1 ALB ATP1A1 BCL11A BEND6 CA3 CCDC102B CCNH CCNYL1 CEP290 COL23A1 CPNE4 CPSF2 CUL1 DNAJC27 DSPP EFNB2 ELF2 EPB41L5 F2RL2 GAB3 GALK2 GLCCI1 GNAS HELQ IQGAP2 ITPRID1 KCNMB2 KITLG LAMA2 LIPJ LRRK2 MATN2 MBNL2 MCTS1 MGAM MYRIP NCOA2 NFIA NTN4 PCDH9 PCMTD2 PKD1L1 PLEKHA5 PON1 PRDM10 PRKCA PRTG PTPRG PTPRK REC114 RHOBTB3 RNF38 SLC1A6 SLC35C1 SNED1 SPACA1 SRPX SSX2IP SV2C THRB TMEM182 TMEM212 TPCN2 TPK1 TUBGCP3 UTRN

Column: pgen.1008601.s017.xlsx-Normal_DM_DE_association-Unnamed_6
Genes (68): ARHGAP15 ARHGAP24 ATIC BTBD3 C7 CALD1 CARMIL1 DCBLD2 EMSY EP300 EPHA3 EPM2A ERP44 FAM168A FAN1 FCHO2 FIGN FLT1 FNDC3A FOXP2 FRAS1 GPR176 GZMA HS6ST3 IL7 KRAS LIPF LRRN1 LSM3 MAGED1 MANBA MAP2K2 MIER1 NLGN1 NT5DC1 OR1C1 OR5V1 PATJ PER3 PICALM PIK3C2A PRTFDC1 PTPDC1 PTPN4 RANBP2 REPS2 RGS5 RLF RMDN2 RTL8A SEMG1 SH3RF1 SLC9B1 SNX14 SRPRB TAS2R7 TBC1D9 TMEM171 TP73 TRIM24 TRIM59 USP8 VGLL4 WDR44 YTHDC1 ZNF302 ZNF675 ZNF716

Column: pgen.1008601.s017.xlsx-Normal_DM_DE_association-Unnamed_7
Genes (65): ABCB1 ABCB4 ABI3BP ADCY2 ADGRD1 ANKS1B ARB2A ASPN BMPR1A BUB3 C2CD5 CASP1 CLCN3 COA5 COL14A1 CPLANE1 CPLX2 CUL4A CXCL3 DST DYNC1I1 ELAPOR2 FAM47B FBXO22 FNIP2 GPM6A HNRNPA2B1 HNRNPD ICA1L IQCH KDM5A KLHDC7A KRT222 MAGI2 MAN2A1 MAP2 MBD1 MED13L MID2 MIGA1 NFIC NHLRC2 NPY2R PCDHA6 PRDM2 REV3L RFC1 RGS21 SEC24D SH2D1A SLC17A3 SLC44A5 SMARCA5 SPPL3 SRSF8 SSR3 TTC17 TUBA1B TXK UBE3D UBN2 USH2A UXS1 ZMYND11 ZNF608

Column: pgen.1008601.s017.xlsx-Normal_DM_DE_association-Unnamed_8
Genes (17): AKAP13 ARHGAP10 CACNA2D1 CLHC1 CNTNAP2 EXOC4 FNDC3B INO80D NBEA PTPRN2 RGS7 SLC8A1 SLC9C1 STX2 TENM2 UBR1 ZC3HC1

Column: pgen.1008601.s017.xlsx-Normal_DM_DE_association-Unnamed_9
Genes (67): ABCA3 ABCC12 ABCD4 ADARB2 AFF2 ANPEP ARHGEF10 ARHGEF12 BEX5 BPIFA2 CACNA1C CHN1 COX7B2 DNAH3 DNAH9 DYNC1LI1 EBAG9 EFCAB13 EP400 EXD3 FGD4 FSHR GMDS GUCY2F HMGXB4 HTRA1 IFT56 IL5RA IQSEC3 KHDRBS2 KIRREL3 L3MBTL1 LGI1 LPCAT1 LRRK1 MAGEA8 MAML2 MBTPS2 MOB4 MROH9 MYH14 NALCN NELL2 NEURL1 NRAP NSDHL PALLD PITRM1 PLEC PNCK POLR1A PPM1D RPS6KA3 RPTOR SELENBP1 SEZ6L SFT2D2 SHCBP1L SLC10A7 SNTG1 SUMF1 THADA TMBIM4 TMEM243 TMEM67 TRPV1 USP20

Column: pgen.1008601.s017.xlsx-Normal_DM_DE_association-Unnamed_10
Genes (47): AMBRA1 APPL1 ARFGEF3 C5orf47 CACNB4 CCDC85C CDH18 CELF1 CELF2 CTTN DCPS DNHD1 ENDOU ESR2 FGD1 HPS1 HRH4 ISL2 MTTP MYH2 NOVA1 NR3C2 NRXN1 PEX5L PIGA PLAC1 PLEKHM3 PRICKLE3 RPSA RUNX1 SLC37A1 SLFN5 SRRM1 ST7L SYNPO TBC1D16 TIMD4 TLR1 TMCC2 TMEM132C TRHDE TRIM10 TRIM26 USP13 VSX1 XPO1 YTHDC2

Column: pgen.1008601.s017.xlsx-Normal_DM_DE_association-Unnamed_11
Genes (20): ANK2 CACNA1E CACNA2D3 CASZ1 CHD5 CMSS1 DAOA ESRRG FANK1 LRCH3 NRK PCDHA2 PIK3C3 RCOR1 RSL24D1 RUNX2 SLC20A1 SRBD1 SRGAP1 SUPT3H

Column: pgen.1008601.s017.xlsx-Normal_DM_DE_association-Unnamed_13
Genes (8): DPP10 HLA-DPA1 INPP5A KIAA0825 PCDHA1 PCDHA5 RIPK1 SDK1

Column: pgen.1008601.s017.xlsx-Normal_DM_DE_association-Unnamed_14
Genes (62): ALG6 ANGPTL3 AP1G1 C6 CAV1 CCDC181 CERKL CERS6 CTNNA3 DCHS2 DOCK7 DYNLT3 EFR3B EPHX3 FMN1 GABPB1 GABRA5 GRIN2D HCCS JPH1 KCNQ1 KIF27 KLHL2 LMO3 MRPS9 MXI1 MYH13 NEK10 ORC4 PAPOLA PAX6 PCDHA9 PDE4D PHACTR1 PIWIL1 PLAGL1 POLR2G PSEN1 RBM46 RPS29 SAGE1 SAMD13 SHTN1 SLC5A10 SLC5A12 SMC4 SNAP91 SOX5 SUZ12 TBC1D1 TBC1D4 TMEM108 TOLLIP TOX2 TPX2 TRIM27 VCL WASHC4 WDR27 XG YEATS4 ZNF280D

Column: pgen.1008601.s017.xlsx-Normal_DM_DE_association-Unnamed_15
Genes (63): ABCA8 ANXA4 ARAF ARG2 ATP8A2 BCL2 BIN1 BRF1 CALCR CAP2 CARF CCDC138 CCNT1 CDC73 CREM DLGAP1 DMTF1 DNAH12 ELFN2 EPB42 ESR1 FAM120C FAM135B HDIP1 HLTF KCNMB3 KCNQ5 LDOC1 MAT2B MC4R MCF2 MFSD1 OIT3 PC PCDHA10 PCDHGA11 PCDHGA12 PCDHGB2 PCDHGB7 PITX1 PLXNC1 POTEE PRKG1 PTBP3 RHOT1 RMDN3 RSBN1 SAV1 SCMH1 SLC25A3 SLC30A7 SLITRK6 SNX12 SUMF2 TCF3 TFDP1 TMEM169 TMEM232 TMEM79 TNFRSF4 TOP2B TRA2B UBR2

Column: pgen.1008601.s017.xlsx-Endo_I_DM_DE_association-Unnamed_1
Genes (63): ADAMTS12 ADGRV1 AEBP2 ANGPT1 ARMC3 ASAP1 BBX CAB39L CARF CEP135 CEP290 CFAP74 CHN1 CLEC9A CNPY1 COL11A1 COL4A1 CSMD1 CYLD DDX4 DNAI7 DOCK3 DOCK4 DPYD FER GALNT17 HNRNPH3 HOXA5 IGF2 IGSF11 KLF5 KLHL35 LIFR MPP7 MYPN NBEA NEK10 NEO1 NFIC NRXN1 NUMB ORC2 POGZ PPM1A PPP1R12A PPP3CA PTPRD QTMAN RERE RIMS1 SLC17A3 SLC38A9 SLC4A4 SUZ12 SYNE1 TAP2 TMEM132D UBE3C VMP1 VPS54 WDFY3 WDR76 ZFPM2

Column: pgen.1008601.s017.xlsx-Endo_I_DM_DE_association-Unnamed_2
Genes (64): ABCB11 ADAM22 AHCYL2 ANK3 ARHGAP18 C11orf58 CACNA1A CDH10 COL24A1 COL5A2 DCAF6 DHX32 DLG2 DMD EGF EOGT EPHA7 FANCB FGF14 FUBP1 GRID2 GRM8 HAS2 HLA-B HNRNPU IKZF2 LAMA2 LCA5 MAP7 MBTPS2 NADK2 NEK7 NFE2L3 NHLH2 NPHP3 NRCAM NSD1 ODAM PANK2 PKIB PLAGL1 PRELID2 PTK2 PTPRZ1 RFX3 RNPC3 RSPO2 RYR2 SCAI SDR16C5 SEC24B SLC12A2 SLC38A4 SYTL2 TANC2 TNRC6A TXNDC16 UGGT2 USP24 USP25 USP38 VPS13B VPS41 ZDHHC17

Column: pgen.1008601.s017.xlsx-Endo_I_DM_DE_association-Unnamed_3
Genes (64): ADAM2 ADAM28 ADAMTS6 AFF1 ALCAM ANKRD17 ASPA ATL1 CCDC88B CCSER1 CD44 CDH12 CEP44 CLHC1 CUL2 CYLC2 D2HGDH DAB1 EFCAB5 FAM13A FAM169A GKN1 GPM6A GTF3C3 GTPBP10 HERC4 IL23R IL36A KCNAB2 MTBP MYOM2 NAALADL2 NCOA2 NFKBIZ PAK2 PCDH9 PLAAT5 PNISR POLH PPFIA2 PRDM2 RAB4A RAD17 RAPGEF2 RASSF6 RNF217 ROPN1B RORA SCN1A SLC16A9 SLC17A6 SPATA16 ST3GAL5 SUPT3H TP63 TPK1 TRIM31 TYRP1 USP48 VCX2 VGLL1 VTA1 ZFP41 ZNF286A

Column: pgen.1008601.s017.xlsx-Endo_I_DM_DE_association-Unnamed_4
Genes (64): ADAMDEC1 ADIPOR2 AK9 ANKRD13B BMP7 CASK CDKL4 CENPT CEP41 CEP83 CFTR CMIP COP1 CSMD3 DCAF12L1 DCDC2 DROSHA ENOX1 EPC2 FHIP2A FIG4 GOSR1 HDAC4 HDAC9 HNRNPLL HP1BP3 HTR4 KIAA0586 KIF3A LHX1 MAB21L2 MEF2C MEST METTL22 MKRN3 MMUT NCAPG2 NEXN PCDHGA5 PHEX PLA2G4C PNLIP PPP1R9A PPP3R1 PRDM16 PUS10 RBMS3 RGS21 SH3TC2 SPINK14 SRSF1 SUDS3 SULF1 TBX15 TKT TRAPPC13 TRIM23 TRIM40 TSC2 TSPAN4 USP47 XPO4 ZBTB16 ZIC1

Column: pgen.1008601.s017.xlsx-Endo_I_DM_DE_association-Unnamed_5
Genes (64): ABCA5 ADGRL3 AGTPBP1 ASCC3 ATF2 ATP9B BTAF1 CAMTA1 CASZ1 CDH18 CERKL CSMD2 DARS1 DIAPH2 DKK3 EPHA3 EPYC FAF1 FAM184A FRK HS2ST1 HSD17B4 IL40 LILRB4 LIPF LRRTM4 LYG2 LYST MAB21L1 MECOM MGA MLLT10 MMP26 NEBL NIT2 NT5DC1 NTM PCDHGA11 PDE7B PIEZO2 POT1 PPP2R5A PRKD3 PROS1 PRRG1 PRRG4 PSMC2 RALGAPA1 ROCK2 RRH SCAND3 SEMA3C SENP1 SERF1A SETDB2 SIGLEC6 SNTG1 TAB2 TASOR TSBP1 TXNL1 UBE2V2 ZDHHC15 ZNF208

Column: pgen.1008601.s017.xlsx-Endo_I_DM_DE_association-Unnamed_6
Genes (62): ACACA ADAMTSL3 ASZ1 ATP13A3 BTF3L4 C3AR1 CDCA2 CFHR5 CNR1 CNTN4 CNTN5 CNTNAP2 COL6A6 DAAM1 DDOST DKK2 DLX2 DNASE1L1 DPPA2 EFHC2 ETFBKMT FAIM FARSB FAXC FMO1 HNF4G IL13RA2 JAKMIP1 KATNAL2 KCTD6 KRTAP22-1 LNX2 LYPLAL1 MAP3K4 MIDN MINPP1 NKAIN2 NMU NOX1 OLA1 OSBPL8 OSTN PCDHGA1 PCDHGA6 PCDHGA7 PDSS2 POLK PRKG1 PTBP1 RDM1 RETREG1 RICTOR SELENOH SLC25A13 SLC2A13 STK38L STT3B TSC22D2 TSGA10 UNC79 ZFYVE16 ZNF280C

Column: pgen.1008601.s017.xlsx-Endo_I_DM_DE_association-Unnamed_7
Genes (17): ABLIM3 CLCN5 IFRD1 KRT71 LEMD3 MCF2L MEIS2 MYT1L PCDHA1 PCDHA3 PCDHA5 PCDHGA2 PCDHGB2 PTPRN2 RBFOX1 SGCE STARD13

Column: pgen.1008601.s017.xlsx-Endo_I_DM_DE_association-Unnamed_8
Genes (65): ACHE AK5 ANKS1B ANXA2 APBB2 ARHGAP44 CACNA1H CBFA2T3 CFC1 CRB1 DDC DEFA4 DSCAM EIF5A2 EPHA5 EYA4 FOXN1 HLA-DRB5 HOXD13 HTR3A IRAG2 KALRN KAT6B KHSRP KIF1B LAS1L LNX1 LRRFIP2 MAGIX MCTP1 MKX MOBP MRPL42 MSRB3 MUC16 MYH10 NIPAL3 NPAS3 NPR3 NUP62CL NXN OBSCN OLFML2B PCDHA6 PDLIM5 PHF21A POLR3B RARS1 REEP4 RNF38 RNGTT RUNX1 SAMD8 SCML2 SLC16A4 SPATS2L STAT3 SYT9 SZRD1 TRO TSPOAP1 UNK USP6NL VGLL3 WLS

Column: pgen.1008601.s017.xlsx-Endo_I_DM_DE_association-Unnamed_9
Genes (66): ABCD3 ABCG1 ALAS2 ANO1 ARHGAP31 ARHGEF4 CELF1 CFAP107 CFAP299 COLGALT1 CYFIP2 CYP7A1 DCAF8L1 DCHS1 DENND1B DPP4 EBF3 EHBP1L1 EP400 FCRL3 GABRA6 GNG3 GNG4 GUCA1B HHIP HLA-DPA1 IFI16 IGF2BP1 KLHL1 LATS1 LRCH4 MCCC2 MOSPD1 NECAB2 ODAD2 ONECUT1 OS9 OTUD5 PAM PCYT1B PGPEP1L PKHD1L1 PLPP1 PYHIN1 RAB30 RASA3 RBM12B RGS14 RNF144A SDK1 SIVA1 SLC9A3 SLCO1A2 SPATC1 SPDYE4 ST8SIA4 TAGAP TIAM2 TP53INP1 TRAPPC9 TRPC3 TYK2 UGT2B7 WRN ZDHHC9 ZKSCAN7

Column: pgen.1008601.s017.xlsx-Endo_I_DM_DE_association-Unnamed_10
Genes (30): AGPAT3 ANK2 ASPH ATM COBL COL1A2 DLGAP1 DNAH8 FBN3 FIP1L1 FREM2 ICA1L IQGAP3 ITGA6 KCNQ1 LGR4 LRBA LTBP2 MED13L NELL2 NLK OSBPL6 PCDHA4 PPIP5K2 PROSER1 RBM26 SRBD1 SYNE2 TNXB ZC3H13

Column: pgen.1008601.s017.xlsx-Endo_I_DM_DE_association-Unnamed_12
Genes (13): ADGRB1 ARHGAP6 FARP1 GNAS GREB1 NELL1 NOTCH4 PCDHA2 SHANK2 SHROOM3 SPAM1 TAT VCF2

Column: pgen.1008601.s017.xlsx-Endo_I_DM_DE_association-Unnamed_13
Genes (55): ACTL9 ALLC BEX2 COL11A2 COPS7A CRISP2 CRYBA1 CSGALNACT1 CSTF3 CTNNA2 CYBB CYP26C1 EZR GRIK1 HELQ IQGAP2 KAZN KCNQ5 KIFC1 KRT222 LOXHD1 MAGED2 NOS1 PAX3 PCDH17 PCDHB16 PCDHGA8 PCNX4 PFDN2 PLCG2 PLEKHA7 PPP4R3A RAB11FIP3 RB1 RGS12 ROBO1 RPTOR SLC17A1 SLIT3 SNRPN SRSF10 STK26 SULT6B1 TEX26 TFAP2A THSD7B TMEM161B UBE2N UNC13C VWA3B WDR59 WFDC10B ZNF510 ZNF649 ZNF827

Column: pgen.1008601.s017.xlsx-Endo_I_DM_DE_association-Unnamed_14
Genes (55): A1BG ACYP2 ANKRD11 ARMCX2 ATF6 BABAM2 BASP1 BCAP29 CBFA2T2 CCDC178 CLASP2 CPEB4 DNAH12 DNM3 DYNC2H1 DYNLT3 EHBP1 FAM174A FBN1 FBXL18 GIN1 GLIS1 GLT1D1 ITGA8 ITPK1 KLHDC8A LMO3 MAGI2 MMGT1 MUC1 MUC4 NAAA NAV2 PIGK PPM1G PTPN4 PTPRU RABGAP1L REV1 RNF128 RPS6KA2 RRN3 SLC39A11 SLC44A1 SYCP1 SYT14 TEX11 TRIM6 TRIM6-TRIM34 TRIO TTN UBE4B ZFC3H1 ZNF449 ZNF451

Column: pgen.1008601.s017.xlsx-Endo_I_DM_DE_association-Unnamed_15
Genes (55): AKR1B1 BCL2 C15orf61 CCDC175 CERS2 CHD5 CHD7 CNGB1 CPB2 CROCC CSNK1G1 DNAJC2 EBF1 EIF5B ESRP1 EYS FAM120C FSIP1 GPR153 GRID1 GUCY2C H2AC7 HS6ST1 INTS3 INTS6L IRAG1 KRABD4 LCN12 LPL LRRC23 MAST4 MCTP2 METAP2 NAALAD2 NABP1 NUBP1 OR6C74 OSBP2 PARVG POU6F2 PRDM6 PRIM2 PSMA2 RAP2A RREB1 SAMD7 SLC39A3 SNTB1 SNX2 TGFBR2 TMEM175 TRPC4 ULK2 VPS52 ZNF275

Column: pgen.1008601.s017.xlsx-Endo_I_DM_DE_association-Unnamed_16
Genes (55): ABCF3 ACAN ALOX5 ANXA11 AP2A2 AREL1 AUTS2 CCNB2 CDH6 CHIC1 CHL1 CNTNAP5 COQ2 CYP2F1 DACH1 DPY19L1 DYDC1 EXOC6 FPGT-TNNI3K GLYAT GRIK2 HERC2 HHLA2 HOXC6 HS3ST1 KAT7 LRRC8C MAGI1 MAK NPY1R OXTR PACSIN3 PALLD PCNX2 PDE3B PEMT PRICKLE1 PTPRG RPS6KA1 RTN1 RUNX2 SHANK1 SLC1A3 SLC24A5 SLC9C2 SMARCA1 STARD7 THUMPD2 TLL2 UQCRQ UTRN WNK3 WSB2 XKR6 ZNF347

Column: pgen.1008601.s017.xlsx-Endo_IV_DM_DE_association-Unnamed_1
Genes (49): ACVR2A ASZ1 BLTP1 CADM2 CAMK4 CAPS2 CDH18 CHD9 CHIC2 CNTNAP2 COL10A1 COL11A1 CSMD1 CSMD3 CUL4B DIXDC1 DKK1 DMD DMXL1 DSG4 ERBB4 FLOT1 GRM8 HOATZ HTR2C IFT172 KATNAL1 KCNJ1 KLK10 KRT71 MPP7 NDFIP2 OGT OR13A1 PARP8 PDE4D PTPRD RAPGEF2 SFR1 SLC4A4 SLF2 STATH TFAP2D VPS13B WWOX ZBTB20 ZNF235 ZNF556 ZSWIM5

Column: pgen.1008601.s017.xlsx-Endo_IV_DM_DE_association-Unnamed_2
Genes (45): ADGRB1 AEBP2 AGTPBP1 ATG2B CENPW DHRS9 DLG2 EEA1 EIF4A2 EPB41L5 GLCCI1 GPC3 GPR137B GRAMD4 HLA-E IQCB1 ITPR2 LRPAP1 MAGED1 NFIX NMUR2 NRXN1 OR4A15 OR4A16 PCDHGA2 PTPRN2 RALYL RRBP1 RTL8A SEMA5A SERPINI2 SLC15A2 SMCO1 SPECC1L SPG7 ST7L STK36 TMPRSS2 TNK2 TRAF3 TUBGCP3 U2AF1 WNT5B YAP1 ZC3H3

Column: pgen.1008601.s017.xlsx-Endo_IV_DM_DE_association-Unnamed_3
Genes (7): AQR EFR3A EGFR EPHX2 JMJD1C SGCE VPS13C

Column: pgen.1008601.s017.xlsx-Endo_IV_DM_DE_association-Unnamed_4
Genes (42): ANK1 ARSL ASAP1 C2CD5 CC2D2B CD84 CHL1 CNTN1 COL15A1 CORIN DNAAF5 DNAJA3 EHBP1 EHMT1 EZH2 FGFR1 GRIK2 INPP5F JAKMIP3 KANSL1L KCNA5 KRT5 LDHD MAP3K14 MCM10 MINDY2 MORF4L1 NLRP9 PALM2AKAP2 PCDHGA3 PTPRK RB1 RFX6 SNX9 SRSF8 STK39 SUMF1 TM9SF4 USH2A USP42 WDR72 ZEB1

Column: pgen.1008601.s017.xlsx-Endo_IV_DM_DE_association-Unnamed_5
Genes (41): ADARB2 APC2 C7 CDKL4 CHIC1 COL12A1 ESRRG GRB2 HOMER2 ICA1 IQUB KIAA1217 LIN7C LMX1A MPZL2 MTRR NEDD1 OLA1 OR4C46 PCDHGA1 PDK4 PGLYRP1 PML POLH PPHLN1 PQBP1 PSMA8 PUS10 RNF207 RNF212 SENP5 SHANK3 TAX1BP1 TMEM132D TMEM184C TNNT3 TRAPPC9 TYRO3 UBE2D3 YTHDF3 ZSWIM4

Column: pgen.1008601.s017.xlsx-Endo_IV_DM_DE_association-Unnamed_9
Genes (49): ADAMTSL5 AFF3 ARAP2 ARPP21 ATM ATP8B4 ATP9B C2 CACNA1C CDH8 CNTNAP5 CUX1 DAB1 DCAF12L2 DCBLD1 EXOG FBN2 FKBP5 FNDC3B GULP1 IFT38 ITGBL1 MAGI1 MAP3K3 MATK MET NELL1 NONO OSBPL3 PCDH15 PDE1A PDE4DIP PTK2 PTK7 RBMXL2 RECK RIMBP2 RPTOR SBSPON SC5D SH3KBP1 SPOCK3 SYNPO2L TBC1D1 TEDC1 TMEM108 UST VPS35L VPS53

Column: pgen.1008601.s017.xlsx-Endo_IV_DM_DE_association-Unnamed_10
Genes (42): ARHGEF7 ARL15 CACNA1A CADPS CCDC74A CCNA1 COL6A6 CTBP2 CTIF CYLC2 DENND2A DNAJC21 DOCK4 DSCAM ELK3 EML6 FAM91A1 FMNL2 FTSJ1 GAD1 IKBKG KLHL29 LPL NAV2 NCOR2 NRK POU2F2 PPFIA2 PREPL RAI1 SCP2 SLC44A4 SPATA17 ST7 TFAP2A TMCC3 TMEM131L VEPH1 VPS13D VWA8 ZNF275 ZNF598

Column: pgen.1008601.s015.xlsx-E2_Neg_rho_gain-Unnamed_2; pgen.1008601.s015.xlsx-E2_Neg_rho_gain-Unnamed_10
Caption: Association of differentially methylated (DM) loci with differentially expressed (DE) genes in stage I eSF (Endo I) for all hormone treatments (E2, P4, E2+P4) vs. vehicle, based on positive or negative association (positive/negative rho) and gain and loss of methylation (gain/loss).(XLSX)  Click here for additional data file
Genes (227): ABCB11 ADAM2 ADAM22 ADAM28 ADAMDEC1 ADAMTS12 ADAMTS6 ADGRV1 ADIPOR2 AEBP2 AFF1 AHCYL2 ALCAM ANGPT1 ANK2 ANK3 ANKRD13B ANKRD17 ARHGAP18 ARMC3 ASAP1 ASPA ASPH ATL1 ATM BBX C11orf58 CAB39L CACNA1A CARF CASK CCDC88B CCSER1 CD44 CDH12 CEP135 CEP83 CFAP74 CHN1 CLEC9A CLHC1 CNPY1 COBL COL11A1 COL1A2 COL24A1 COL4A1 COL5A2 COP1 CSMD1 CUL2 CYLC2 CYLD D2HGDH DCAF12L1 DCAF6 DDX4 DHX32 DLG2 DMD DNAH8 DNAI7 DOCK3 DOCK4 DPYD DROSHA EFCAB5 EGF EOGT FAM13A FAM169A FANCB FER FGF14 FIP1L1 FUBP1 GALNT17 GKN1 GOSR1 GPM6A GRID2 GRM8 GTF3C3 GTPBP10 HAS2 HDAC4 HDAC9 HERC4 HNRNPH3 HNRNPLL HNRNPU HOXA5 HTR4 ICA1L IGF2 IGSF11 IKZF2 IL23R IL36A ITGA6 KCNAB2 KCNQ1 KIAA0586 KIF3A KLF5 KRT71 LAMA2 LCA5 LRBA MAP7 MBTPS2 MED13L MEST MMUT MPP7 MYPN NAALADL2 NADK2 NBEA NCAPG2 NCOA2 NEK10 NEK7 NELL2 NEO1 NEXN NFE2L3 NFKBIZ NHLH2 NLK NPHP3 NRCAM NRXN1 NSD1 NUMB ODAM ORC2 OSBPL6 PAK2 PANK2 PCDH9 PCDHA1 PCDHA3 PCDHA5 PCDHGA5 PHEX PKIB PLAAT5 PLAGL1 PNISR PNLIP POGZ POLH PPFIA2 PPM1A PPP1R12A PPP1R9A PPP3CA PRDM2 PROSER1 PTK2 PTPRD PTPRN2 PTPRZ1 QTMAN RAB4A RAD17 RAPGEF2 RASSF6 RBFOX1 RBMS3 RERE RFX3 RGS21 RIMS1 RNF217 RNPC3 ROPN1B RORA RSPO2 RYR2 SCAI SCN1A SDR16C5 SEC24B SLC12A2 SLC16A9 SLC17A3 SLC17A6 SLC38A4 SLC38A9 SLC4A4 SPATA16 SPINK14 SRBD1 SUPT3H SUZ12 SYNE1 SYTL2 TANC2 TMEM132D TP63 TPK1 TRIM31 TXNDC16 TYRP1 UBE3C UGGT2 USP24 USP25 USP38 USP47 USP48 VCX2 VGLL1 VMP1 VPS13B VPS41 VPS54 VTA1 WDFY3 WDR76 ZBTB16 ZDHHC17 ZFP41 ZFPM2 ZNF286A

Column: pgen.1008601.s015.xlsx-E2_Neg_rho_loss-Unnamed_2; pgen.1008601.s015.xlsx-E2_Neg_rho_loss-Unnamed_10
Genes (42): AGPAT3 AK9 BMP7 CDKL4 CENPT CFTR CMIP CSMD3 DCDC2 ENOX1 EPC2 FHIP2A FIG4 HP1BP3 IFRD1 IQGAP3 LHX1 LTBP2 MAB21L2 MEIS2 METTL22 MKRN3 PCDHGA2 PLA2G4C PPP3R1 PRDM16 RAPGEF2 RBM26 SRSF1 STARD13 SUDS3 SULF1 SYNE2 TBX15 TKT TNXB TRAPPC13 TRIM23 TRIM40 TSC2 TSPAN4 XPO4

Column: pgen.1008601.s015.xlsx-E2_pos_rho_gain-Unnamed_2; pgen.1008601.s015.xlsx-E2_pos_rho_gain-Unnamed_10
Genes (187): ABCA5 ABLIM3 ACACA ADAM28 ADAMTSL3 ADGRL3 ADGRV1 AGTPBP1 AHCYL2 ANK3 ANKRD13B ARMC3 ASCC3 ASZ1 ATF2 ATP13A3 ATP9B BTAF1 BTF3L4 C3AR1 CACNA1A CAMTA1 CARF CASZ1 CDCA2 CERKL CFHR5 CLCN5 CNR1 CNTN4 CNTN5 CNTNAP2 COL24A1 COL6A6 CSMD1 CSMD2 DARS1 DDOST DIAPH2 DKK2 DKK3 DLG2 DLGAP1 DMD DNAH8 DNASE1L1 DOCK3 DPPA2 DPYD EFHC2 EPHA3 EPYC ETFBKMT FAF1 FAIM FAM184A FARSB FAXC FBN3 FREM2 FRK GALNT17 GKN1 GPM6A HDAC4 HNF4G HS2ST1 HSD17B4 ICA1L IL13RA2 IL23R IL40 JAKMIP1 KATNAL2 KCTD6 KIF3A KRTAP22-1 LILRB4 LIPF LNX2 LRRTM4 LYG2 LYPLAL1 LYST MAB21L1 MAP3K4 MCF2L MECOM MEST MGA MIDN MINPP1 MLLT10 MMP26 MYPN MYT1L NADK2 NEBL NEK10 NEO1 NIT2 NKAIN2 NMU NOX1 NPHP3 NRXN1 NT5DC1 NTM NUMB ODAM OLA1 OSBPL8 OSTN PANK2 PCDHA3 PCDHA4 PCDHGA1 PCDHGA11 PCDHGA6 PCDHGA7 PDE7B PDSS2 PIEZO2 POLK POT1 PPFIA2 PPIP5K2 PPP1R9A PPP2R5A PRDM2 PRKD3 PRKG1 PROS1 PRRG1 PRRG4 PSMC2 PTK2 PTPRN2 PTPRZ1 QTMAN RAD17 RALGAPA1 RDM1 RETREG1 RIMS1 RNF217 ROCK2 RRH RYR2 SCAND3 SCN1A SELENOH SEMA3C SENP1 SERF1A SETDB2 SGCE SIGLEC6 SLC25A13 SLC2A13 SLC4A4 SLC9D1 SNTG1 SRBD1 STK38L STT3B SYNE1 TAB2 TASOR TP63 TRIM40 TSBP1 TSC22D2 TSGA10 TXNL1 UBE2V2 UNC79 USP25 USP38 USP48 WDFY3 ZDHHC15 ZFPM2 ZFYVE16 ZNF208 ZNF280C ZNF286A

Column: pgen.1008601.s015.xlsx-E2_pos_rho_gain-Unnamed_4
Genes (106): ABLIM3 ADAM28 ADAMTSL3 ADGRL3 AGTPBP1 ANKRD13B ARMC3 ASCC3 ATF2 ATP9B BTAF1 C3AR1 CAMTA1 CDCA2 CFHR5 CNTN4 CNTNAP2 COL24A1 COL6A6 CSMD1 CSMD2 DARS1 DDOST DKK2 DLG2 DNAH8 DOCK3 DPPA2 DPYD EFHC2 EPYC ETFBKMT FAF1 FARSB FAXC FBN3 FREM2 FRK GALNT17 GKN1 HDAC4 HNF4G HSD17B4 IL13RA2 IL23R IL40 JAKMIP1 KATNAL2 KIF3A KRTAP22-1 LIPF LNX2 LYG2 LYPLAL1 LYST MECOM MIDN MINPP1 MMP26 MYPN MYT1L NADK2 NEK10 NEO1 NIT2 NKAIN2 NMU NPHP3 NTM ODAM OSTN PDE7B PDSS2 PIEZO2 POLK PPFIA2 PPIP5K2 PRKD3 PRKG1 PROS1 PRRG4 PTPRZ1 RNF217 ROCK2 RRH RYR2 SCAND3 SEMA3C SENP1 SLC2A13 SLC9D1 SNTG1 SRBD1 STK38L STT3B TAB2 TASOR TRIM40 TSBP1 TSC22D2 UBE2V2 USP25 USP38 ZFPM2 ZNF208 ZNF280C

Column: pgen.1008601.s015.xlsx-E2_Pos_rho_loss-Unnamed_2; pgen.1008601.s015.xlsx-E2_Pos_rho_loss-Unnamed_10
Genes (41): AK9 CDH10 CDH18 CEP290 CEP41 CEP44 CFTR CSMD3 DAAM1 DAB1 DIXDC1 DLX2 EPHA7 FIG4 FMO1 GTPBP10 HLA-B IQGAP3 KLHL35 LGR4 LIFR LRBA MEF2C MTBP MYOM2 NFIC PCDHGB2 PRELID2 PTBP1 PUS10 RICTOR SH3TC2 ST3GAL5 STARD13 SYNE2 TAP2 TNRC6A TSC2 ZC3H13 ZFPM2 ZIC1

Column: pgen.1008601.s015.xlsx-P4_Neg_rho_gain-Unnamed_2; pgen.1008601.s015.xlsx-P4_Neg_rho_gain-Unnamed_10
Genes (45): ABLIM3 ACHE AK5 ANKS1B ANXA2 ARHGAP44 CBFA2T3 CFC1 CRB1 DSCAM EPHA5 EYA4 FARP1 FOXN1 HOXD13 HTR3A KALRN KRT71 LEMD3 MCTP1 MKX MOBP MRPL42 MYH10 NELL1 NPAS3 NPR3 NUP62CL OBSCN PCDHA1 PCDHA2 PCDHA5 PCDHA6 PDLIM5 PHF21A PTPRN2 RBFOX1 RNGTT RUNX1 SCML2 SZRD1 TRO UNK VGLL3 WLS

Column: pgen.1008601.s015.xlsx-P4_neg_rho_Loss-Unnamed_2; pgen.1008601.s015.xlsx-P4_neg_rho_Loss-Unnamed_10
Genes (59): ABCD3 ADGRB1 APBB2 ARHGAP6 CACNA1H CELF1 CFAP107 COLGALT1 CYFIP2 DDC DEFA4 DIXDC1 EBF3 EIF5A2 FCRL3 GABRA6 GNAS GREB1 GUCA1B IFI16 IRAG2 KHSRP KIF1B LAS1L LNX1 LRCH4 LRRFIP2 MAGIX MCCC2 MEIS2 MSRB3 MUC16 NXN OLFML2B OS9 OTUD5 PAM PCDHA1 PCDHA6 PCYT1B POLR3B RARS1 REEP4 RNF38 SAMD8 SGCE SHROOM3 SLC16A4 SLCO1A2 SPATS2L STAT3 SYT9 TAGAP TAT TP53INP1 TRPC3 TSPOAP1 USP6NL VCF2

Column: pgen.1008601.s015.xlsx-P4_Pos_rho_gain-Unnamed_2; pgen.1008601.s015.xlsx-P4_Pos_rho_gain-Unnamed_10
Genes (37): ABCG1 ALAS2 ANO1 ARHGAP44 ARHGEF4 CLCN5 DCAF8L1 DENND1B DPP4 DSCAM EHBP1L1 EP400 EYA4 FARP1 GNG4 HHIP IFRD1 KALRN MCF2L NUP62CL OBSCN PCDHA3 PCDHGA2 PCDHGB2 PKHD1L1 PTPRN2 RAB30 RBM12B SCML2 SLC9D1 SPAM1 SPDYE4 TIAM2 TYK2 WRN ZDHHC9 ZKSCAN7

Column: pgen.1008601.s015.xlsx-P4_Pos_rho_Loss-Unnamed_2; pgen.1008601.s015.xlsx-P4_Pos_rho_Loss-Unnamed_10
Genes (49): ADGRB1 ARHGAP31 CFAP299 COLGALT1 CYP7A1 DCHS1 DIXDC1 GNAS GNG3 GREB1 HLA-DPA1 HLA-DRB5 IGF2BP1 IRAG2 KAT6B KIF1B KLHL1 LAS1L LATS1 MEIS2 MOSPD1 MUC16 MYT1L NECAB2 NIPAL3 NOTCH4 NXN ODAD2 ONECUT1 PGPEP1L PLPP1 POLR3B PYHIN1 RARS1 RASA3 RGS14 RNF144A SAMD8 SDK1 SHANK2 SHROOM3 SIVA1 SLC9A3 SPATC1 ST8SIA4 STARD13 TRAPPC9 TSPOAP1 UGT2B7
